Paper: PMC11294833 (part 1 of 4)
Gene lists read by software from the paper's tables and supplementary files (Rummagene). Names were converted to human gene symbols, whatever the organism studied; row order is not kept.

Column: mmc2.xlsx-A_Differential_analysis-Unnamed_0
Genes (1514): AAAS ABCD3 ABI1 ACAA2 ACACA ACACB ACADSB ACADVL ACAT1 ACBD5 ACIN1 ACLY ACO2 ACOT13 ACOT9 ACOX1 ACOX3 ACP1 ACSF2 ACSF3 ACSL3 ACTL6A ACTN1 ACTN4 ACTR2 ACTR3 ADAR ADNP AFF4 AGFG1 AGMAT AGO2 AGPS AGR2 AHCTF1 AHCY AHDC1 AHNAK AHNAK2 AHSA1 AIMP2 AK2 AKAP1 AKAP13 AKAP8 AKAP8L AKR1B10 AKR1B15 AKR1C1 AKR1C2 AKR1C3 ALDH18A1 ALDH1A1 ALDH1B1 ALDH2 ALDH3A1 ALDH7A1 ALDOA ALG3 ALYREF ANAPC1 ANKRD11 ANXA1 ANXA11 ANXA4 ANXA7 AP1G1 AP2A1 AP2B1 AP2M1 AP3M1 APOA1 APOA2 APOB APOBEC3B APOE AQR ARF4 ARF6 ARGLU1 ARHGEF17 ARID1A ARID1B ARID2 ARL1 ARL8A ARL8B ARPC1A ARPC2 ARPC3 ASCC2 ASCC3 ASF1A ASH2L ASPH ASXL2 ATF7 ATN1 ATP13A1 ATP2A2 ATP2B1 ATP5F1A ATP5F1B ATP5F1C ATP5MF ATP5MK ATP5PB ATP5PD ATP5PO ATP6V1A ATP6V1E1 ATRX ATXN2L AUP1 AURKB B2M BABAM2 BAG2 BANF1 BAP1 BAZ1A BAZ1B BBX BCAP31 BCAS2 BCL7B BCL7C BCL9L BCLAF1 BCOR BCORL1 BEND3 BLM BMS1 BOD1L1 BOP1 BPTF BRCA1 BRCA2 BRD4 BRD7 BRD8 BRD9 BRIX1 BRMS1 BSCL2 BTN2A1 BUB3 BUD13 BUD31 C1QBP C1orf35 C3 CAD CALCOCO2 CAMK2D CANX CAPN2 CAPNS1 CAPRIN1 CAPZA1 CAPZA2 CAPZB CARD9 CASP14 CAT CAV1 CAVIN1 CBR1 CBR4 CBX1 CBX3 CBX5 CBX8 CCAR1 CCAR2 CCDC12 CCDC86 CCNC CCNH CCNT1 CCT2 CCT3 CCT4 CCT5 CCT6A CCT7 CCT8 CD2BP2 CDC27 CDC40 CDC42 CDC5L CDC73 CDCA2 CDCA8 CDIPT CDK1 CDK13 CDK7 CDK9 CDKN2AIP CDSN CEBPB CEBPD CEBPZ CENPF CENPV CFAP20 CFL1 CHAMP1 CHCHD3 CHCHD4 CHD3 CHD4 CHD6 CHD8 CHD9 CHERP CHLSN CIC CISD2 CIZ1 CKAP4 CLCC1 CLINT1 CLTC CLU CMTR1 CNOT1 CNOT11 CNOT12 CNP COA7 COIL COPA COPB2 COQ6 CORO1C COX17 CP CPNE1 CPNE3 CPOX CPPED1 CPSF1 CPSF2 CPSF3 CPSF4 CPSF6 CPSF7 CPT1A CREBBP CREBRF CRNKL1 CROT CSDE1 CSNK2A2 CSNK2B CSTB CSTF1 CSTF2 CSTF3 CTBP2 CTNNA1 CTNNB1 CTNND1 CTR9 CTSD CTTN CUX1 CYB5B CYFIP1 DAD1 DAP3 DARS1 DARS2 DAZAP1 DBN1 DBNL DBT DCAF7 DCD DCLRE1A DCXR DDX1 DDX17 DDX18 DDX21 DDX23 DDX24 DDX27 DDX39A DDX39B DDX41 DDX42 DDX46 DDX5 DDX50 DDX52 DDX54 DDX6 DECR2 DEK DENR DERL1 DERL2 DGUOK DHX15 DHX30 DHX35 DHX37 DHX38 DHX8 DHX9 DIDO1 DKC1 DLAT DLD DLST DMAP1 DNAJA1 DNAJA2 DNAJA3 DNAJB6 DNAJC11 DNAJC13 DNMT1 DNTTIP1 DNTTIP2 DOCK7 DPF1 DPF2 DPM1 DPY30 DPYSL2 DSC1 DSG1 DSG2 DSP DSTN DUT E2F6 EBNA1BP2 ECH1 ECHS1 EDF1 EEF1B2 EEF1D EEF1E1 EEF1G EEF2 EFTUD2 EGFR EHMT1 EHMT2 EIF2S2 EIF3A EIF3B EIF3D EIF3F EIF3G EIF3I EIF3L EIF4A1 EIF4A3 EIF4B EIF4G1 EIF4G2 EIF5A EIF6 ELAVL1 ELL ELOB ELOVL1 ELOVL5 EMD EMG1 EMSY ENO1 EP300 EP400 EPB41L2 EPC1 EPC2 EPHA2 EPRS1 ERBIN ERCC1 ERCC4 ERH ERLIN1 ERLIN2 ERO1A ESYT1 ESYT2 ETFA ETHE1 ETV6 EVPL EWSR1 EXOSC1 EXOSC10 EXOSC2 EXOSC3 EXOSC4 EXOSC5 EXOSC6 EXOSC7 EXOSC8 EXOSC9 EZR FABP5 FADS2 FAHD2A FAM120A FAR1 FARSA FARSB FASN FAU FBL FBRS FDXR FECH FERMT2 FGF2 FH FHL2 FIP1L1 FKBP8 FLNA FLNB FLOT1 FLOT2 FMR1 FNDC3A FNDC3B FOSL1 FOSL2 FOXA2 FOXK1 FOXK2 FSCN1 FTO FTSJ3 FUBP1 FUBP3 FUS FXR1 G3BP1 G6PD GALE GANAB GAPDH GAR1 GATAD2A GATAD2B GC GEMIN4 GFM1 GIGYF2 GLDC GLRX GLRX3 GLS GMPS GNAI3 GNAS GNL3 GNPAT GOLGA2 GOLGA4 GOLGB1 GOSR2 GPATCH1 GPATCH4 GPD2 GPRC5A GPS2 GPX1 GRB2 GRPEL1 GRSF1 GRWD1 GSE1 GSPT1 GSR GSTP1 GTF2I GTF3C1 GTF3C2 GTF3C3 GTF3C4 GTF3C5 GTF3C6 GTPBP4 H1-10 H1-2 H1-3 H1-4 H1-5 H3-7 H4C1 HACD3 HACL1 HADHA HADHB HCCS HCFC1 HDAC1 HDAC2 HDAC3 HDHD3 HDHD5 HDLBP HEATR1 HELLS HERC4 HEXIM1 HIRA HIVEP1 HK1 HLA-G HMCN1 HMG20A HMGA1 HMGCL HNF1B HNRNPA0 HNRNPA2B1 HNRNPA3 HNRNPAB HNRNPC HNRNPD HNRNPDL HNRNPF HNRNPH1 HNRNPH2 HNRNPH3 HNRNPK HNRNPL HNRNPLL HNRNPM HNRNPR HNRNPU HNRNPUL1 HNRNPUL2 HP1BP3 HPRT1 HSD17B10 HSD17B12 HSD17B4 HSD17B8 HSDL2 HSP90AA1 HSP90AB1 HSP90B1 HSPA2 HSPA5 HSPA8 HSPA9 HSPB1 HSPD1 HSPE1 HSPH1 HTATSF1 HUWE1 IARS1 IARS2 ICE1 ICE2 IDH2 IDH3A IDH3B IFI16 IGF2BP1 IK ILF2 ILF3 IMMT IMPDH2 INA INCENP INF2 INO80 INTS1 INTS10 INTS13 INTS14 INTS15 INTS6 IPO5 IRF2BP2 ISCA2 ISOC2 ISY1 ITGB4 ITIH2 JMJD1C JMJD7 JUN JUNB JUND JUP KANSL1 KANSL3 KAT5 KDELR2 KDM1A KDM1B KDM2B KDM3B KDM6A KHDRBS1 KHSRP KIDINS220 KIF20B KIF22 KIF23 KLF5 KMT2A KMT2B KMT2C KMT2D KNOP1 KPLCE KPNA1 KPNA2 KPNA3 KPNA4 KPNB1 KPRP KRT18 KRT6B KTN1 L3MBTL2 LACTB LACTB2 LANCL1 LARP1 LARP4 LARP7 LAS1L LASP1 LBR LDHA LDHB LENG8 LEO1 LGALS1 LIG3 LIMCH1 LIN9 LLPH LMNA LMNB1 LMNB2 LONP1 LOXHD1 LPP LRPPRC LRRC59 LSM12 LSM8 LSS LUC7L3 LUZP1 LYAR LYN LYPLA1 LYPLAL1 MACF1 MACROH2A1 MAP1B MAP4 MAPK1IP1L MAT2A MATR3 MAVS MBD2 MBD3 MBIP MBOAT7 MCCC1 MCCC2 MCM2 MCM3 MCM4 MCM5 MCM6 MCM7 MCRS1 MCTS1 MCU MDC1 MDH2 MEAF6 MED1 MED10 MED11 MED12 MED13 MED13L MED14 MED15 MED16 MED17 MED18 MED19 MED20 MED21 MED22 MED23 MED24 MED25 MED26 MED27 MED28 MED30 MED31 MED4 MED6 MED7 MED8 MED9 MEMO1 METTL9 MFAP1 MFF MGA MIDEAS MIF MISP MKI67 MLF2 MLH1 MLLT1 MMAB MORC4 MPDU1 MPHOSPH6 MPHOSPH8 MPRIP MPST MRE11 MRGBP MRPL12 MRPL19 MRPL2 MRPL37 MRPL46 MRPL49 MRPL54 MRPS11 MRPS2 MRPS22 MRPS23 MRPS27 MRPS28 MRPS34 MRPS35 MRPS7 MRPS9 MSH2 MSH6 MSRB2 MTA1 MTA2 MTCH2 MTDH MTHFD1 MTPN MTREX MVP MXRA7 MYBBP1A MYH9 MYL6 MYO1C MYO1E MYOF NACA NACC1 NAP1L1 NASP NAT10 NBN NCBP1 NCOA2 NCOA3 NCOA5 NCOA6 NCOR1 NCOR2 NDC1 NDUFA10 NDUFA9 NDUFV2 NELFA NEMP1 NFIC NFIL3 NFRKB NIFK NIP7 NIPBL NKRF NLE1 NLN NME1 NOL10 NOL11 NOL6 NOL9 NOLC1 NONO NOP2 NOP56 NOP58 NPLOC4 NPM1 NPM3 NQO1 NR0B1 NR3C1 NRIP1 NSA2 NSD3 NSDHL NUCLEOLIN NUDC NUDT21 NUFIP2 NUMA1 NUP107 NUP133 NUP153 NUP155 NUP160 NUP214 NUP43 NUP50 NUP62 NUP88 NUP93 NUP98 OARD1 OAT OCIAD2 ODR4 OGT OLA1 ORC3 OTUB1 OXNAD1 OXSM P4HB PABPC1 PABPC4 PABPN1 PAF1 PAGR1 PAICS PAK1IP1 PARK7 PARN PARP1 PARP4 PAXIP1 PBRM1 PC PCBD1 PCBP1 PCBP2 PCCA PCCB PCGF6 PCM1 PCMT1 PCNA PDCD11 PDCD6IP PDF PDHA1 PDHB PDIA3 PDIA6 PDLIM1 PDS5A PELP1 PES1 PFAS PFDN2 PFDN5 PFN1 PFN2 PGAM5 PGD PGRMC1 PGRMC2 PHB1 PHB2 PHC3 PHF12 PHF14 PHF21A PHF3 PHF5A PI4K2A PIAS1 PICALM PIK3C2A PINX1 PITRM1 PKM PKP1 PLD3 PLEC PLOD2 PLRG1 PMM2 PMPCA PMPCB PMS1 PNN PNPO POGZ POLDIP2 POLR1E POLR2A POLR2B POLR2C POLR2E POLR2H POM121 PON2 POP1 PPA2 PPIA PPIB PPIE PPIG PPIH PPIL1 PPIL2 PPIL3 PPIL4 PPOX PPP1CA PPP1CB PPP1CC PPP1R10 PPP1R15B PPP1R9B PPP2R1A PPP4R3A PRDX1 PRDX3 PRDX5 PRDX6 PREB PREX1 PRKDC PRMT1 PRMT5 PRP4K PRPF19 PRPF3 PRPF31 PRPF4 PRPF40A PRPF6 PRPF8 PRR12 PRRC2C PRSS3 PSIP1 PSMA2 PSMA7 PSMC1 PSMC2 PSMC3 PSMC4 PSMC5 PSMD2 PSMD3 PSME3 PSME3IP1 PSPC1 PTBP1 PTBP3 PTCD3 PTGES3 PUF60 PXN QRICH1 QSER1 RAB10 RAB11FIP1 RAB11FIP5 RAB13 RAB14 RAB18 RAB1A RAB21 RAB27B RAB2A RAB34 RAB3D RAB5A RAB5C RAB6A RAB7A RAB8A RACGAP1 RACK1 RAD21 RAD50 RAE1 RAI1 RAI14 RALY RAN RANBP2 RANGAP1 RARS1 RBBP4 RBBP5 RBBP6 RBBP7 RBM10 RBM12B RBM14 RBM17 RBM22 RBM25 RBM27 RBM28 RBM3 RBM39 RBM5 RBM8A RBMX2 RBPJ RCC1 RCC2 RCOR1 RDH11 RECQL RERE RESF1 RETSAT RHOG RIF1 RING1 RIOX1 RNF121 RNF2 RNF20 RNF40 RNH1 RNPEP RNPS1 RPA1 RPF2 RPL10 RPL10A RPL11 RPL12 RPL13 RPL14 RPL15 RPL17 RPL18 RPL18A RPL19 RPL21 RPL22 RPL23 RPL23A RPL24 RPL27 RPL27A RPL28 RPL29 RPL3 RPL30 RPL31 RPL32 RPL34 RPL35 RPL35A RPL36 RPL36AL RPL37A RPL38 RPL4 RPL5 RPL6 RPL7 RPL7A RPL8 RPL9 RPLP1 RPLP2 RPN1 RPN2 RPP14 RPP30 RPP40 RPRD1B RPRD2 RPS11 RPS12 RPS13 RPS14 RPS15A RPS16 RPS17 RPS18 RPS2 RPS20 RPS21 RPS23 RPS24 RPS25 RPS27 RPS27L RPS28 RPS3 RPS3A RPS6 RPS7 RPS8 RPS9 RPSA RRAS RRAS2 RRBP1 RRP1 RRP12 RRP1B RRP7A RRS1 RSL1D1 RSL24D1 RTCB RTN4 RTRAF RUVBL1 RUVBL2 S100A10 S100A11 S100A4 S100A6 SAFB SAFB2 SAP130 SAP18 SARS2 SART1 SART3 SBNO1 SCAF11 SCAI SCD SCFD2 SCPEP1 SCRIB SDCBP SDHA SEC13 SEC23A SEC24C SEC61B SEH1L SENP3 SEPTIN7 SEPTIN9 SERBP1 SERPINA3 SERPINB1 SERPINH1 SETX SF1 SF3A1 SF3A2 SF3A3 SF3B1 SF3B2 SF3B3 SF3B4 SF3B5 SF3B6 SFPQ SFXN1 SGF29 SHMT2 SHROOM3 SIN3A SIN3B SIPA1L3 SKP1 SLC16A1 SLC16A3 SLC1A5 SLC25A1 SLC25A10 SLC25A11 SLC25A13 SLC25A3 SLC25A5 SLC25A6 SLC27A2 SLC27A4 SLC2A1 SLC3A2 SLC4A1AP SLC4A7 SLC7A5 SLTM SLX4 SMARCA1 SMARCA2 SMARCA4 SMARCA5 SMARCB1 SMARCC1 SMARCC2 SMARCD1 SMARCD2 SMARCD3 SMARCE1 SMC1A SMC3 SMC4 SMC5 SMC6 SMCHD1 SMN1 SMNDC1 SND1 SNRNP200 SNRNP40 SNRNP70 SNRPA SNRPA1 SNRPB2 SNRPC SNRPD1 SNRPD2 SNRPD3 SNRPE SNRPF SNU13 SNW1 SON SORBS3 SPEN SPR SPTAN1 SPTBN1 SQLE SQOR SQSTM1 SRCAP SREK1 SRP14 SRP19 SRP68 SRP72 SRPRA SRPRB SRRM1 SRRM2 SRRT SRSF1 SRSF11 SRSF3 SRSF6 SRSF7 SRSF9 SSR4 SSRP1 STAG2 STAMBPL1 STAT3 STAU1 STIM1 STOM STOML2 STRAP STT3A SUDS3 SUGP2 SUMO1 SUN1 SUPT16H SUPT20H SUPT3H SUPT5H SUPT7L SURF4 SUZ12 SYF2 SYMPK SYNCRIP SYNM SYNRG SYTL4 TACO1 TADA1 TADA2B TADA3 TAF15 TAF2 TAF4 TAF5 TAF5L TAF6 TAF6L TAF8 TAF9 TAF9B TAGLN2 TAMM41 TAPBP TARDBP TARS2 TASOR TASOR2 TBL1X TBL1XR1 TBL3 TCERG1 TCF12 TCF20 TCF7L2 TCOF1 TCP1 TECR TEX10 TFAP2D TFG TGM1 TGM2 THOC1 THOC2 THOC3 THOC5 THOC6 THRAP3 TIMM44 TIMM50 TIPRL TJP1 TKT TLE1 TLN1 TMEM33 TMF1 TMLHE TMPO TNRC6A TNS3 TOMM40 TOP1 TOP2A TOP2B TOR1AIP2 TOX4 TP53BP1 TPM3 TPP2 TPR TPX2 TRA2A TRA2B TRAM1 TRAP1 TRERF1 TRIM11 TRIM23 TRIM24 TRIM25 TRIM27 TRIM28 TRIM33 TRIP12 TRIP4 TRMT61A TRRAP TSLIG3A TSLIG3B TSR1 TUBA4A TUBB TUBB4B TUFM TXN TXNDC12 TXNDC5 U2AF1 U2AF2 U2SURP UACA UBA1 UBAP2L UBE2A UBE2I UBE2L3 UBE2M UBN1 UBR5 UBTF UCHL1 UFC1 UFSP2 UGDH UHRF1 UNC93B1 UPF1 UQCRC1 UQCRC2 USP34 USP7 UTP14A UTP15 UTP18 UTRN UTS2 UTY VAMP5 VAPA VAPB VBP1 VCP VDAC1 VDAC2 VDAC3 VIM VIRMA VPS35 VPS72 WDFY1 WDHD1 WDR11 WDR12 WDR18 WDR33 WDR36 WDR43 WDR5 WDR75 WDR77 WDR82 WDR83 WFS1 WIZ WRNIP1 WTAP XAB2 XPO1 XRCC5 XRCC6 XRN2 XTBD1 YAP1 YBX1 YEATS2 YEATS4 YIPF5 YLPM1 YWHAB YWHAE YWHAG YWHAH YWHAQ YWHAZ ZBTB21 ZBTB33 ZBTB38 ZBTB4 ZC3H11A ZC3H14 ZC3H18 ZC3H4 ZC3HAV1 ZCCHC8 ZFC3H1 ZFHX3 ZFP91 ZFR ZMYM1 ZMYM2 ZMYM3 ZMYM4 ZMYND8 ZNF148 ZNF207 ZNF217 ZNF281 ZNF292 ZNF318 ZNF326 ZNF384 ZNF592 ZNF609 ZNF638 ZNF687 ZW10 ZYX ZZZ3

Column: mmc2.xlsx-C_Comparison_other_studies-Gene_symbol
Genes (1597): AAAS ABCD3 ABI1 ACAA2 ACACA ACACB ACADSB ACADVL ACAT1 ACBD5 ACIN1 ACLY ACO2 ACOT1 ACOT13 ACOT9 ACOX1 ACOX3 ACP1 ACSF2 ACSF3 ACSL3 ACTC1 ACTG1 ACTL6A ACTN1 ACTN4 ACTR2 ACTR3 ADAR ADNP AFF4 AGFG1 AGMAT AGO2 AGPS AGR2 AHCTF1 AHCY AHCYL1 AHDC1 AHNAK AHNAK2 AHSA1 AIMP2 AK2 AKAP1 AKAP13 AKAP8 AKAP8L AKR1B10 AKR1B15 AKR1C1 AKR1C2 AKR1C3 ALDH18A1 ALDH1A1 ALDH1B1 ALDH2 ALDH3A1 ALDH7A1 ALDOA ALG3 ALYREF ANAPC1 ANKRD11 ANP32A ANXA1 ANXA11 ANXA2 ANXA4 ANXA7 AP1G1 AP2A1 AP2B1 AP2M1 AP3M1 APOA1 APOA2 APOB APOBEC3B APOE AQR ARF3 ARF4 ARF6 ARGLU1 ARHGEF17 ARID1A ARID1B ARID2 ARL1 ARL8A ARL8B ARPC1A ARPC2 ARPC3 ASCC2 ASCC3 ASF1A ASH2L ASPH ASXL2 ATF7 ATN1 ATP13A1 ATP1A1 ATP2A2 ATP2B1 ATP5F1A ATP5F1B ATP5F1C ATP5MF ATP5MK ATP5PB ATP5PD ATP5PO ATP6V1A ATP6V1E1 ATP6V1G1 ATRX ATXN2L AUP1 AURKB B2M BABAM2 BAG2 BANF1 BAP1 BAZ1A BAZ1B BBX BCAP31 BCAS2 BCL7B BCL7C BCL9L BCLAF1 BCOR BCORL1 BEND3 BLM BMS1 BOD1L1 BOP1 BPTF BRCA1 BRCA2 BRD4 BRD7 BRD8 BRD9 BRIX1 BRMS1 BSCL2 BTN2A1 BUB3 BUD13 BUD31 C1QBP C1orf35 C3 C4B CAD CALCOCO2 CAMK2D CAMK2G CANX CAPN2 CAPNS1 CAPRIN1 CAPZA1 CAPZA2 CAPZB CARD9 CASP14 CAT CAV1 CAVIN1 CBR1 CBR4 CBX1 CBX3 CBX5 CBX8 CCAR1 CCAR2 CCDC12 CCDC86 CCNC CCNH CCNT1 CCT2 CCT3 CCT4 CCT5 CCT6A CCT7 CCT8 CD2BP2 CDC27 CDC40 CDC42 CDC5L CDC73 CDCA2 CDCA8 CDIPT CDK1 CDK13 CDK2AP1 CDK7 CDK8 CDK9 CDKN2AIP CDSN CEBPB CEBPD CEBPZ CENPF CENPV CFAP20 CFL1 CHAMP1 CHCHD3 CHCHD4 CHD3 CHD4 CHD6 CHD8 CHD9 CHERP CHLSN CIC CISD2 CIZ1 CKAP4 CLCC1 CLINT1 CLTC CLU CMTR1 CNOT1 CNOT11 CNOT12 CNP COA7 COIL COPA COPB2 COQ6 CORO1B CORO1C COX17 CP CPNE1 CPNE3 CPOX CPPED1 CPSF1 CPSF2 CPSF3 CPSF4 CPSF6 CPSF7 CPT1A CREB1 CREBBP CREBRF CRNKL1 CROT CSDE1 CSNK1A1 CSNK2A1 CSNK2A2 CSNK2B CSTB CSTF1 CSTF2 CSTF3 CTBP2 CTNNA1 CTNNB1 CTNND1 CTR9 CTSD CTTN CUX1 CYB5B CYFIP1 DAD1 DAP3 DARS1 DARS2 DAZAP1 DBN1 DBNL DBT DCAF7 DCD DCLRE1A DCXR DDX1 DDX17 DDX18 DDX21 DDX23 DDX24 DDX27 DDX39A DDX39B DDX3X DDX41 DDX42 DDX46 DDX5 DDX50 DDX52 DDX54 DDX6 DECR2 DEK DENR DERL1 DERL2 DGUOK DHX15 DHX30 DHX35 DHX37 DHX38 DHX8 DHX9 DIDO1 DKC1 DLAT DLD DLST DMAP1 DNAJA1 DNAJA2 DNAJA3 DNAJB6 DNAJC11 DNAJC13 DNMT1 DNTTIP1 DNTTIP2 DOCK7 DPF1 DPF2 DPM1 DPY30 DPYSL2 DSC1 DSG1 DSG2 DSP DSTN DUT DYNLL2 E2F6 EBNA1BP2 ECH1 ECHS1 EDF1 EEF1A1 EEF1B2 EEF1D EEF1E1 EEF1G EEF2 EFTUD2 EGFR EHMT1 EHMT2 EIF2S2 EIF2S3 EIF3A EIF3B EIF3C EIF3D EIF3F EIF3G EIF3I EIF3L EIF4A1 EIF4A3 EIF4B EIF4G1 EIF4G2 EIF5A EIF6 ELAVL1 ELL ELOB ELOVL1 ELOVL5 EMD EMG1 EMSY ENO1 EP300 EP400 EPB41L2 EPC1 EPC2 EPHA2 EPRS1 ERBIN ERCC1 ERCC4 ERH ERLIN1 ERLIN2 ERO1A ESYT1 ESYT2 ETFA ETHE1 ETV6 EVPL EWSR1 EXOSC1 EXOSC10 EXOSC2 EXOSC3 EXOSC4 EXOSC5 EXOSC6 EXOSC7 EXOSC8 EXOSC9 EZR FABP5 FADS2 FAHD2A FAM120A FAR1 FARSA FARSB FASN FAU FBL FBRS FDXR FECH FERMT2 FGF2 FH FHL2 FIP1L1 FKBP8 FLNA FLNB FLOT1 FLOT2 FMR1 FNDC3A FNDC3B FOSL1 FOSL2 FOXA2 FOXK1 FOXK2 FSCN1 FTO FTSJ3 FUBP1 FUBP3 FUS FXR1 G3BP1 G6PD GALE GANAB GAPDH GAR1 GATAD2A GATAD2B GC GEMIN4 GFM1 GIGYF2 GLDC GLRX GLRX3 GLS GLUD1 GMPS GNAI3 GNAS GNB2 GNL3 GNPAT GOLGA2 GOLGA4 GOLGB1 GOSR2 GPATCH1 GPATCH4 GPD2 GPRC5A GPS2 GPX1 GRB2 GRPEL1 GRSF1 GRWD1 GSE1 GSPT1 GSR GSTP1 GTF2I GTF3C1 GTF3C2 GTF3C3 GTF3C4 GTF3C5 GTF3C6 GTPBP4 H1-10 H1-2 H1-3 H1-4 H1-5 H2AC14 H2AC20 H2AX H2AZ2 H2BC13 H2BC21 H3-7 H4C1 HACD3 HACL1 HADHA HADHB HCCS HCFC1 HDAC1 HDAC2 HDAC3 HDHD3 HDHD5 HDLBP HEATR1 HELLS HERC4 HEXIM1 HIRA HIVEP1 HK1 HLA-A HLA-G HMCN1 HMG20A HMGA1 HMGCL HNF1B HNRNPA0 HNRNPA1 HNRNPA2B1 HNRNPA3 HNRNPAB HNRNPC HNRNPD HNRNPDL HNRNPF HNRNPH1 HNRNPH2 HNRNPH3 HNRNPK HNRNPL HNRNPLL HNRNPM HNRNPR HNRNPU HNRNPUL1 HNRNPUL2 HP1BP3 HPRT1 HSD17B10 HSD17B12 HSD17B4 HSD17B8 HSDL2 HSP90AA1 HSP90AB1 HSP90B1 HSPA1B HSPA2 HSPA5 HSPA6 HSPA8 HSPA9 HSPB1 HSPD1 HSPE1 HSPH1 HTATSF1 HUWE1 IARS1 IARS2 ICE1 ICE2 IDH2 IDH3A IDH3B IFI16 IGF2BP1 IK ILF2 ILF3 IMMT IMPDH2 INA INCENP INF2 INO80 INTS1 INTS10 INTS13 INTS14 INTS15 INTS6 IPO5 IRF2BP2 ISCA2 ISOC2 ISY1 ITGB4 ITIH2 JMJD1C JMJD7 JUN JUNB JUND JUP KANSL1 KANSL3 KAT5 KDELR2 KDM1A KDM1B KDM2B KDM3B KDM6A KHDRBS1 KHSRP KIDINS220 KIF20B KIF22 KIF23 KIF4A KLF5 KMT2A KMT2B KMT2C KMT2D KNOP1 KPLCE KPNA1 KPNA2 KPNA3 KPNA4 KPNA6 KPNB1 KPRP KRT18 KRT6B KTN1 L3MBTL2 LACTB LACTB2 LANCL1 LARP1 LARP4 LARP7 LAS1L LASP1 LBR LDHA LDHB LENG8 LEO1 LGALS1 LIG3 LIMCH1 LIN9 LLPH LMNA LMNB1 LMNB2 LONP1 LOXHD1 LPP LRPPRC LRRC59 LSM12 LSM8 LSS LUC7L2 LUC7L3 LUZP1 LYAR LYN LYPLA1 LYPLAL1 MACF1 MACROH2A1 MAGOHB MAP1B MAP4 MAPK1IP1L MAT2A MATR3 MAVS MBD2 MBD3 MBIP MBOAT7 MCCC1 MCCC2 MCM2 MCM3 MCM4 MCM5 MCM6 MCM7 MCRS1 MCTS1 MCU MDC1 MDH2 MEAF6 MED1 MED10 MED11 MED12 MED13 MED13L MED14 MED15 MED16 MED17 MED18 MED19 MED20 MED21 MED22 MED23 MED24 MED25 MED26 MED27 MED28 MED30 MED31 MED4 MED6 MED7 MED8 MED9 MEF2D MEMO1 METTL9 MFAP1 MFF MGA MIDEAS MIF MISP MKI67 MLF2 MLH1 MLLT1 MMAB MORC4 MPDU1 MPHOSPH6 MPHOSPH8 MPRIP MPST MRE11 MRGBP MRPL12 MRPL19 MRPL2 MRPL37 MRPL46 MRPL49 MRPL54 MRPS11 MRPS2 MRPS22 MRPS23 MRPS27 MRPS28 MRPS34 MRPS35 MRPS7 MRPS9 MSH2 MSH6 MSRB2 MTA1 MTA2 MTCH2 MTDH MTHFD1 MTPN MTREX MVP MXRA7 MYBBP1A MYH9 MYL6 MYO1C MYO1E MYOF NACA NACC1 NAP1L1 NASP NAT10 NBN NCBP1 NCOA2 NCOA3 NCOA5 NCOA6 NCOR1 NCOR2 NDC1 NDUFA10 NDUFA9 NDUFV2 NELFA NEMP1 NFIC NFIL3 NFRKB NIFK NIP7 NIPBL NKRF NLE1 NLN NME1 NME2 NOL10 NOL11 NOL6 NOL9 NOLC1 NONO NOP2 NOP56 NOP58 NPLOC4 NPM1 NPM3 NQO1 NR0B1 NR3C1 NRAS NRIP1 NSA2 NSD3 NSDHL NUCLEOLIN NUDC NUDT21 NUFIP2 NUMA1 NUP107 NUP133 NUP153 NUP155 NUP160 NUP214 NUP43 NUP50 NUP62 NUP88 NUP93 NUP98 OARD1 OAT OCIAD2 ODR4 OGT OLA1 ORC3 OTUB1 OXNAD1 OXSM P4HB PABPC1 PABPC4 PABPN1 PAF1 PAGR1 PAICS PAK1IP1 PARK7 PARN PARP1 PARP4 PAXIP1 PBRM1 PC PCBD1 PCBP1 PCBP2 PCCA PCCB PCDH11Y PCGF6 PCM1 PCMT1 PCNA PDCD11 PDCD6IP PDF PDHA1 PDHB PDIA3 PDIA6 PDLIM1 PDS5A PELP1 PES1 PFAS PFDN2 PFDN5 PFN1 PFN2 PGAM5 PGD PGRMC1 PGRMC2 PHB1 PHB2 PHC3 PHF12 PHF14 PHF21A PHF3 PHF5A PI4K2A PIAS1 PICALM PIK3C2A PINX1 PITRM1 PITX3 PKM PKP1 PLD3 PLEC PLOD2 PLRG1 PMM2 PMPCA PMPCB PMS1 PNN PNPO POGZ POLDIP2 POLR1E POLR2A POLR2B POLR2C POLR2E POLR2H POM121 PON2 POP1 PPA2 PPIA PPIB PPIE PPIG PPIH PPIL1 PPIL2 PPIL3 PPIL4 PPOX PPP1CA PPP1CB PPP1CC PPP1R10 PPP1R15B PPP1R9B PPP2CA PPP2R1A PPP2R2A PPP4R3A PRDX1 PRDX3 PRDX5 PRDX6 PREB PREX1 PRKDC PRMT1 PRMT5 PRP4K PRPF19 PRPF3 PRPF31 PRPF4 PRPF40A PRPF6 PRPF8 PRR12 PRRC2C PRSS3 PSIP1 PSMA2 PSMA7 PSMC1 PSMC2 PSMC3 PSMC4 PSMC5 PSMD2 PSMD3 PSME3 PSME3IP1 PSPC1 PTBP1 PTBP3 PTCD3 PTGES3 PUF60 PXN QRICH1 QSER1 RAB10 RAB11FIP1 RAB11FIP5 RAB13 RAB14 RAB18 RAB1A RAB1B RAB21 RAB27B RAB2A RAB34 RAB3D RAB5A RAB5C RAB6A RAB7A RAB8A RAC1 RACGAP1 RACK1 RAD21 RAD50 RAE1 RAI1 RAI14 RALY RAN RANBP2 RANGAP1 RAP1B RAP2B RARS1 RBBP4 RBBP5 RBBP6 RBBP7 RBFOX1 RBM10 RBM12B RBM14 RBM17 RBM22 RBM25 RBM27 RBM28 RBM3 RBM39 RBM4 RBM5 RBM8A RBMX RBMX2 RBPJ RCC1 RCC2 RCOR1 RDH11 RECQL RERE RESF1 RETSAT RGPD3 RHOA RHOG RIF1 RING1 RIOX1 RNF121 RNF2 RNF20 RNF40 RNH1 RNPEP RNPS1 RPA1 RPF2 RPL10 RPL10A RPL11 RPL12 RPL13 RPL13A RPL14 RPL15 RPL17 RPL18 RPL18A RPL19 RPL21 RPL22 RPL23 RPL23A RPL24 RPL26 RPL27 RPL27A RPL28 RPL29 RPL3 RPL30 RPL31 RPL32 RPL34 RPL35 RPL35A RPL36 RPL36AL RPL37A RPL38 RPL4 RPL5 RPL6 RPL7 RPL7A RPL8 RPL9 RPLP0 RPLP1 RPLP2 RPN1 RPN2 RPP14 RPP30 RPP40 RPRD1B RPRD2 RPS11 RPS12 RPS13 RPS14 RPS15A RPS16 RPS17 RPS18 RPS2 RPS20 RPS21 RPS23 RPS24 RPS25 RPS26 RPS27 RPS27L RPS28 RPS3 RPS3A RPS4X RPS6 RPS7 RPS8 RPS9 RPSA RRAS RRAS2 RRBP1 RRP1 RRP12 RRP1B RRP7A RRS1 RSL1D1 RSL24D1 RTCB RTN4 RTRAF RUVBL1 RUVBL2 RXRA S100A10 S100A11 S100A4 S100A6 SAFB SAFB2 SAP130 SAP18 SARS2 SART1 SART3 SBNO1 SCAF11 SCAI SCD SCFD2 SCPEP1 SCRIB SDCBP SDHA SEC13 SEC23A SEC24C SEC61A1 SEC61B SEH1L SENP3 SEPTIN7 SEPTIN9 SERBP1 SERPINA3 SERPINB1 SERPINH1 SET SETX SF1 SF3A1 SF3A2 SF3A3 SF3B1 SF3B2 SF3B3 SF3B4 SF3B5 SF3B6 SFPQ SFXN1 SGF29 SHMT2 SHROOM3 SIN3A SIN3B SIPA1L3 SKP1 SLC16A1 SLC16A3 SLC1A5 SLC25A1 SLC25A10 SLC25A11 SLC25A13 SLC25A3 SLC25A5 SLC25A6 SLC27A2 SLC27A4 SLC2A1 SLC3A2 SLC4A1AP SLC4A7 SLC7A5 SLTM SLX4 SMARCA1 SMARCA2 SMARCA4 SMARCA5 SMARCB1 SMARCC1 SMARCC2 SMARCD1 SMARCD2 SMARCD3 SMARCE1 SMC1A SMC3 SMC4 SMC5 SMC6 SMCHD1 SMN1 SMNDC1 SND1 SNRNP200 SNRNP40 SNRNP70 SNRPA SNRPA1 SNRPB SNRPB2 SNRPC SNRPD1 SNRPD2 SNRPD3 SNRPE SNRPF SNU13 SNW1 SON SORBS3 SPEN SPR SPTAN1 SPTBN1 SQLE SQOR SQSTM1 SRC SRCAP SREK1 SRP14 SRP19 SRP68 SRP72 SRPRA SRPRB SRRM1 SRRM2 SRRT SRSF1 SRSF10 SRSF11 SRSF2 SRSF3 SRSF6 SRSF7 SRSF9 SSBP4 SSR4 SSRP1 STAG2 STAMBPL1 STAT3 STAU1 STIM1 STOM STOML2 STRAP STT3A SUDS3 SUGP2 SUMO1 SUMO4 SUN1 SUPT16H SUPT20H SUPT3H SUPT5H SUPT7L SURF4 SUZ12 SYF2 SYMPK SYNCRIP SYNM SYNRG SYTL4 TACO1 TADA1 TADA2B TADA3 TAF1 TAF15 TAF2 TAF4 TAF5 TAF5L TAF6 TAF6L TAF8 TAF9 TAF9B TAGLN2 TAMM41 TAP2 TAPBP TARDBP TARS2 TASOR TASOR2 TBL1X TBL1XR1 TBL3 TCERG1 TCF12 TCF20 TCF7L2 TCOF1 TCP1 TEAD1 TECR TEX10 TFAP2A TFAP2D TFG TGM1 TGM2 THOC1 THOC2 THOC3 THOC5 THOC6 THRAP3 TIMM23B TIMM44 TIMM50 TIPRL TJP1 TKT TLE1 TLE3 TLN1 TMEM33 TMF1 TMLHE TMPO TNRC6A TNS3 TOMM40 TOP1 TOP2A TOP2B TOR1AIP2 TOX4 TP53BP1 TPM3 TPP2 TPR TPX2 TRA2A TRA2B TRAM1 TRAP1 TRERF1 TRIM11 TRIM23 TRIM24 TRIM25 TRIM27 TRIM28 TRIM33 TRIP12 TRIP4 TRMT61A TRRAP TSLIG3A TSLIG3B TSR1 TUBA1C TUBA4A TUBB TUBB4B TUFM TXN TXNDC12 TXNDC5 U2AF1 U2AF2 U2SURP UACA UBA1 UBA52 UBAP2L UBE2A UBE2D2 UBE2E3 UBE2I UBE2L3 UBE2M UBN1 UBR5 UBTF UCHL1 UFC1 UFSP2 UGDH UHRF1 UNC93B1 UPF1 UQCRC1 UQCRC2 UQCRFS1 USP34 USP7 UTP14A UTP15 UTP18 UTRN UTS2 UTY VAMP5 VAPA VAPB VBP1 VCP VDAC1 VDAC2 VDAC3 VEZF1 VIM VIRMA VPS35 VPS72 WDFY1 WDHD1 WDR11 WDR12 WDR18 WDR33 WDR36 WDR43 WDR5 WDR75 WDR77 WDR82 WDR83 WFS1 WIZ WRNIP1 WTAP XAB2 XPO1 XRCC5 XRCC6 XRN2 XTBD1 YAP1 YBX1 YEATS2 YEATS4 YIPF5 YLPM1 YTHDF1 YWHAB YWHAE YWHAG YWHAH YWHAQ YWHAZ YY1 ZBTB21 ZBTB33 ZBTB38 ZBTB4 ZC3H11A ZC3H14 ZC3H18 ZC3H4 ZC3HAV1 ZCCHC8 ZFC3H1 ZFHX3 ZFP91 ZFR ZMYM1 ZMYM2 ZMYM3 ZMYM4 ZMYND8 ZNF148 ZNF207 ZNF217 ZNF281 ZNF292 ZNF318 ZNF326 ZNF384 ZNF592 ZNF609 ZNF638 ZNF687 ZNF746 ZW10 ZYX ZZZ3
